Paper: PMC6818189
Source: Rummagene, which extracts columns of genes from supplementary tables. Genes are given as human symbols even where the study used another organism, and not in the table's order.

Column: ijmsv16p1338.nxml--Official_gene_symbol
Caption: 2B, significantly dysregulated genes in endometrial adenocarcinoma (cancer part vs. non-cancer part) (those with -log**1**)  Differentially expressed genes in endometrial adenocarcinoma (cancer part versus non-cancer part)Cancer (C) partDKK4RXFP1LY6DDPP4CST1BMP2PTGESMUC13VNN1TFAP2AMACROD2SFNGPRC5APCSK5PEG10GLDCISG15ITGA3LAMC2BATF2PIGRCLDN1RHOFSEMA6AIFI6APOL1LCN2B3GNT3GPX3ASS1SPP1F3RSAD2PLAC8TGFACSTBWNT7AUSP18MX1GDAGDF15IFI44BST2PTGS1ATP11ACDKN1AMETCXCL12MGPSPARCL1TIMP3HPGDLMOD1PDLIM3CNN1DES
Genes (56): ASS1, TFAP2A, LMOD1, BST2, F3, PDLIM3, CDKN1A, TIMP3, GPRC5A, BMP2, WNT7A, SPARCL1, IFI6, MGP, ISG15, GLDC, ITGA3, PTGS1, SEMA6A, DES, SPP1, DPP4, SFN, RXFP1, GDA, LY6D, HPGD, DKK4, RHOF, CNN1, CSTB, CXCL12, BATF2, MUC13, ATP11A, RSAD2, PLAC8, PIGR, TGFA, PTGES, GDF15, USP18, PEG10, LCN2, GPX3, MX1, B3GNT3, PCSK5, CLDN1, LAMC2, MACROD2, MET, IFI44, CST1, APOL1, VNN1
